Gene lists read by software from the paper's tables and supplementary files (Rummagene). Names were converted to human gene symbols, whatever the organism studied; row order is not kept.

Genes (5): ALKBH5 IGF2BP2 METTL14 METTL3 WTAP
Column: cells-12-02272.nxml--lncRNA
Caption: high glucose metabolisms [122]. The lncRNAs regulated by m6A in HCC are summarized in **Table 2**  m6A modified lncRNAs in HCCHULCMETTL3-IGF2BP2ALKBH5METTL14METTL14IGF2BP2RAB11B-AS1WTAP

Paper: PMC10528438
